Paper: PMC4355026
Source: Rummagene, which extracts columns of genes from supplementary tables. Genes are given as human symbols even where the study used another organism, and not in the table's order.

Column: supp_ddu611_ddu611supp_tables3.xlsx-Table_S3-Unnamed_12; supp_ddu611_ddu611supp_table_3.xlsx-Table_S3-Unnamed_12; supp_ddu611_ddu611supp_table3.xlsx-Table_S3-Unnamed_12
Caption: Supplementary Data
Genes (1305): RAB12, IRAK4, POMC, CBLL1, GCH1, THOC5, CNOT9, RHEB, RNF20, ACAP1, OVCH1, KLC4, PABPN1, AHR, SNIP1, EXOC5, GBP1, GSTP1, BID, MAGOHB, RBM4B, PRPF18, MEN1, AIMP1, KIFC1, PSMD4, CASP4, UBL5, CKAP4, SLC71A1, LMNA, LENG8, APMAP, SURF2, HNRNPF, PAIP2, HUWE1, EXOC4, PPP4C, FANCL, LEMD3, RPAP2, SLC1A4, LRCH4, SS18L1, KHSRP, TRAF3IP3, MAFF, SNX6, UBE2W, FOXN2, PLK1, SMG7, UBFD1, MDFIC, PCGF1, FYCO1, MT-CYB, RBM20, PRDX6, EDRF1, ASB9, PPIE, SPCS2, PTMS, COG5, SUGT1, LRCH3, STK4, SHOC2, RPE, FXR1, POLR3C, DRG1, NAGK, IRF4, ILKAP, PDRG1, ODF2L, IFT56, CRTC3, CLIC1, PLCG2, ELOA, WDR13, RSBN1, PPP1CA, CLPB, ABI1, PPP1CB, NRBF2, KSR1, GRK4, PUS7, ADCY8, MED11, PHB2, KRIT1, IKZF2, RASA1, PER3, GSDMA, RHOF, DDI1, CCT6A, P3H2, SAFB, GPER1, YIPF3, UBAC1, ADCK2, ALDOC, FYRD1, CUTC, WDR33, NR3C1, FNTA, PTEN, VPS52, SNX24, LIN52, MNX1, CSE1L, SNX22, PIGR, TDRD7, EIF3K, NPAT, ZMAT2, KIN, TKT, PMVK, MBD3, MYO1G, NAA15, ANO9, CINP, PDCD5, SMAD2, PSMG1, TRIP12, HDAC9, SEPTIN8, SCFD1, NOB1, KIF4A, SYMPK, ACBD7, RBM34, NAIF1, ITPK1, VGLL4, ERCC8, OSTC, CKS1B, UBE2F, UBA7, ZGPAT, IPO4, AIMP2, ASH2L, GSTZ1, ATF7IP, VAC14, ALYREF, NCDN, SETD4, CRLF3, BAZ2B, GINS4, NAA30, ENAH, BST2, CDV3, DCUN1D1, PLPBP, EIF3E, MCM4, POC5, RSU1, SH2B3, PDCL3, E4F1, SRP14, ARL8B, MNT, ZNF8, IFRD1, NUB1, RUNX3, DDX23, CWF19L1, DHX16, RCE1, MAG, LEO1, POLR3A, ATG9A, VPS4A, SRP54, GGPS1, BCAS2, BCAR3, CLIP4, NXF1, CARD6, TRPV2, TCF20, RUNX1, ARMC1, WASL, CCNA2, FEN1, IQCB1, ROCK1, DRG2, HOOK3, TBL3, RBMX2, ING1, SF3A3, MCM6, SHC1, SYNC, PUM1, KDM6A, SCLT1, WDR3, RPIA, ATG4B, CHTF8, MLH1, MFF, SSBP2, ROGDI, ARID2, PGAP2, DTWD1, MED4, EDF1, EHMT1, ADPRM, BAG6, CUL3, NDRG3, CLINT1, PYCR2, ECPAS, SRA1, CENPE, PRPS1L1, FLII, PDPK1, RASA2, CAND2, EP300, POLR3D, ITPKB, DMD, EPS15, SNX11, HIP1R, RAI14, GATA3, CASP7, IFIT1, SART3, TNIP1, PFDN4, JPH4, RAB6A, SEPHS2, LZTR1, ATRIP, PCBP1, GSKIP, BRAP, TCEA2, NCOA7, CNOT1, RBM7, STAU1, DPP3, DENND11, UBE2H, PMS1, OASL, COPRS, LRRK1, HDAC6, CLCN2, BAHD1, XIRP1, AMPD2, MIIP, PPWD1, RER1, ADRM1, STX7, MAML2, TFDP2, IRF5, MYO9A, KDM4B, DDX50, TXNL1, PTAR1, STAP1, SS18, RAB3D, NR2C2, DDX10, POLR3F, TAF13, DHX33, CNBP, SSBP3, PUM2, CENPW, HDAC5, MORC2, SRRM1, LRIF1, ACAP2, PIK3R2, RNF5, NUF2, MIER1, PPCS, CEP78, TRAF4, ATG5, DCTN4, AP1G2, ACSL1, NEK1, TGM2, EMG1, IST1, DCXR, HSH2D, GSK3A, TJAP1, FERMT3, FXR2, PNPO, KAT8, PAF1, MED31, CENPH, ATG10, WDR1, CKAP2, TDG, RBBP4, ABCD3, KAT2A, SON, IPO7, CCDC6, OSGEP, CDC45, FADS2, PELP1, RCAN1, SEPTIN1, PNKP, ALMS1, RPP21, CDC42EP2, BCL3, DTNB, THTPA, MBD2, NCOA3, TEK, JUNB, MRI1, NAA40, BLNK, NXT2, DOCK8, JAK3, RCOR1, RAD1, CENPP, PIGF, POLR1F, IFIT2, BCL9, NLRC3, GMIP, UBR2, WDFY2, KPNB1, PPP1R3A, FKBP5, RBMS2, PTER, HELLS, MGMT, PDCD11, ERCC6, RBM22, DIMT1, BRK1, STX12, PCNP, IFT81, LMNB1, AHSA1, ESF1, KYNU, PHRF1, PYGO2, DEK, MTA2, TLN1, MCM2, TIMM8B, SPAG7, CTCF, MAP4, UFSP2, VPS35, HMGB1, CRTC2, RBM43, LUC7L, MAFG, CDK6, WDR5, STX17, SENP6, PFDN6, LUZP1, ACTG1, CCNL2, LARP7, POLDIP3, OAS3, LSM7, UBXN1, NCBP2, SNW1, G3BP1, MKLN1, RMI2, VMAC, ADNP2, RRP15, WRN, UBE2K, MYO5A, STX10, UBL3, IGBP1, CENPK, CBX3, LRWD1, SCAI, NSDHL, CEBPD, SFXN4, ELL, TRMT1L, RBX1, NSUN5, ASCC2, CPSF3, IFIH1, PTTG1, GGA1, NTAQ1, RBM33, CELF1, CNN2, MTMR9, UBR7, CSDE1, LTN1, GPN1, STRN, TMED8, SKAP2, NOL9, DHX30, AKNA, TFB1M, STIP1, NPM1, DIS3, AKR1C3, PPARD, DDX24, RWDD4, SPTAN1, CETN2, NUDT21, EHMT2, TLE1, CASZ1, LATS1, MON1B, FAHD1, BCO1, DDX51, PLIN2, WDR45, GMFG, OFD1, ELL3, STK33, TOMM7, OPTN, RWDD1, DNAL4, SRP68, RFC4, EGLN1, BICD2, RBM42, GNB1L, SYNPO, ANK3, TBX21, TAF8, APBB2, EIF3I, ACBD3, PGAM1, LMO7, ELL2, CBX6, KDM4A, FOXK1, THOC1, PKN1, NHP2, SUGP1, HNRNPU, EFHD2, CD70, TPR, TTC31, PLIN3, EIF3B, BAK1, MBD4, DOT1L, PMF1, STMN1, DDX21, ACYP2, XTBD1, BZW1, SCOC, COG3, GLRX3, RPRD2, VDR, SNX3, UBR1, NUBP1, DNPH1, PTBP3, LMCD1, DNAL1, WDTC1, BTBD1, ECT2, SKAP1, CHD6, ARPC2, WDR91, USF2, NIN, BRD4, NOL6, RPP14, STUB1, LSM3, SPAG9, ZXDA, MATR3, KCNN4, KAT5, CDK14, RGP1, SPIN3, OGT, HMGA1, TSNAX, DCTD, NEK3, VDAC1, MKNK1, IRAG2, NEK8, FUBP1, ABHD5, FHL3, DNMBP, FBXW8, GPKOW, PHF6, GKAP1, ARNT, FDPS, UBA3, OTUD4, GRB2, MAML1, GSTK1, PMM1, TOM1, MYO9B, RFC5, SFI1, VAMP3, PASK, MAML3, OSTF1, CMIP, RBM39, HEY2, TASP1, EVL, CLIC6, SENP2, SCLY, ENY2, DOP1A, HNRNPR, RAD51, MIB2, SFXN1, AP2A1, TANK, FKBP3, NUP93, HECW1, SBNO2, CARF, UBE2I, WEE1, SF3B3, SYNJ1, THOP1, JAK1, MYG1, GRWD1, COPA, EEF1G, BATF3, TTL, ISCU, NUDT4, BRCA1, TP53BP2, TINF2, ANLN, CD2AP, NOP16, BUD13, LIMA1, SPAG5, ID3, UTP6, RASA3, CAPZB, TRIOBP, DNPEP, RFX5, HNRNPK, EEF2, DTD1, HNRNPL, PITX1, SOAT1, LSP1, RALY, SLTM, RAD18, HK3, TSTD1, AHCY, DCTN3, SMTN, ABI2, PGM2, ACTB, FUBP3, STK35, CSK, XPOT, ABI3, HINT1, ERCC4, KLC2, UBE3B, SSRP1, CEP63, AP3D1, ATG4D, RGS3, KDM3B, NUDT3, DPP9, ERCC1, TPD52L2, CBR4, PMM2, NPHS1, UVRAG, MASTL, CRK, PWP2, TAF1B, LARP4, RRP1B, SNX5, JPT1, TBCD, DSN1, DGKZ, CHMP5, JUND, LCOR, XAF1, NLRC4, VPS18, WDR75, WDR82, ACOX2, PAK1, SSH1, MEA1, PHF23, BTF3, MFSD6, FGD2, ZBP1, XPA, DIDO1, FKBP4, PRKDC, TAF12, MED1, DNMT1, CABYR, ILK, RHOT1, IFT57, PHF3, HMGB3, BAG1, BAD, TBCE, CDK19, UACA, AFF2, ZC3H3, SGTA, BORA, HCFC1, NOP10, IPO5, NUP37, SPART, BECN1, CPNE9, NXT1, NMD3, TELO2, EI24, DGKQ, DPM1, PBLD, COIL, SENP8, NPLOC4, NCF4, TTC4, SNTB1, TUT7, CENPN, MVP, SPCS3, PA2G4, SGF29, ID2, PIDD1, PTMA, PEX19, DDHD1, PCF11, PSMD5, DDX52, INIP, SEPTIN6, CENPS, IFT54, RGS1, BCL7A, IER2, SCARF1, XPO6, VPS51, DCTN5, POLR2L, DZIP3, TRIM28, ETV6, HSDL2, NPM3, C6orf58, DOK1, CDK17, MIF, CHERP, KCTD2, BOLA2, UBA1, ZXDC, RAB21, FBXW7, ARPC5, FOXO1, DDX56, NACC1, RNF40, SCRN1, RBBP7, PHF10, BLOC1S5, TBL1X, FRMD8, SMAP2, EXOC7, EIPR1, MCRS1, DDTL, POLR1D, G6PD, KIF1C, NUBP2, HJURP, ANAPC10, DDX5, SNX8, MON2, BCAS3, VASP, RAN, MCM5, RIOX1, ABCA1, SESN2, ASB8, BAX, BPNT1, ITGAM, EHD1, ELOB, KIF22, COG4, DOHH, MED26, KDM1A, EBF1, GLMN, BRD3, LIN7C, TCEA1, BAG2, SAP30, PYGB, GSE1, HDAC2, CSN3, PSRC1, ARRB2, KLHL8, PARVB, SFPQ, NAXD, SMG8, MYD88, DHCR7, FABP5, KIF3B, TBCC, ARL2, TCL1A, KYAT3, KIF1B, WDR46, GON4L, E2F4, MZT2B, VBP1, FASTKD4, MCM3, CENPX, RRAGB, CRTC1, ABCF3, LXN, RRS1, FARP2, SSBP4, RNF8, MYEF2, NOP14, MBNL1, NEK9, CDK1, PKP4, NFKBIZ, KLHL7, NEDD1, DPY30, MND1, DCP1B, GTF2I, RNPC3, CAND1, CCND3, CIAO2B, ARL6IP5, FGGY, HEXD, CBX5, FOXP4, CELF2, REXO4, CAP1, NEIL2, MFAP1, TSEN34, H1-0, CRIP1, LIMD2, PRR14, RNF10, GRHPR, CENPQ, GFOD1, XPO1, VAMP8, H2AZ1, RPP30, DENR, DDX42, GRK5, TTPAL, GOLM2, POGK, PAOX, CCP110, PATJ, EEF1D, HDAC7, XRN2, XRCC3, DCTN2, BABAM2, CD72, MED9, CNDP2, PARG, TIA1, AAK1, CASP6, LIN7A, HYAL2, GSDME, SAE1, NCOR1, PARP9, SMAD5, HAUS5, SMG6, MYL6, DTWD2, SP100, DGUOK, COX16, CCDC9, MGRN1, DCP1A, DR1, BBS7, OGA, SRSF8, NUDT16L1, HDAC1, DFFB, AFF1, EIF3J, ACOX3, PLCL2, SMAD3, IP6K1, POLR2C, BOLA3, FANCB, GEM, RMI1, FNBP1, STRN3, SLU7, ARHGAP45, BBIP1, CDK8, STK26, DDA1, MED25, CTIF, ELMO1, PSMD3, SURF4, PAX5, YIPF6, ADK, MAST3, PTK2B, UXS1, RIOK2, WDR37, HNRNPC, ARFGEF2, SND1, ZNF24, EXOC8, SKIC3, CSAD, HM13, CDYL2, LIMS1, AUP1, ANXA4, MTHFS, UBR5, DHX32, DAD1, FIZ1, AP2B1, COX6C, FBXO22, SRC, CDC7, TIFAB, WDFY4, FBXW9, PEX14, SSH2, NONO, SNX12, ANXA6, SMC5, HDC, TERF1, GINS3, ATG13, SPTBN1, TAF7, RPP38, H2AZ2, GET4, COTL1, GANC, IKBKG, PAK2, MAVS, DPYD, SNX2, UCHL1, TTC28, DCK, CIAO1, DMAP1, STT3A, ATRX, SORBS3, AGO3, MSL2, UBTF, REL, TRA2B, RTN4, CISD2, GCN1, PGK1, LDLRAP1, HMGB2, BCAS4, CDAN1, PML, ARFGEF1, TMCC1, VAMP2, EMD, RASAL2, CASP1, TTC38, LYST, INF2, PPIA, SYK, SRRM2, UBE2O, SEPTIN3, NUDT8, NBN, AFF4, INTS10, PPP1R13L, MNDA, PPME1, CDK7, TRAF1, UEVLD, STK38, ZMYM2, PARP1, CLP1, API5, SEPTIN9, SENP1, PRPS2, SRSF2, BIN2, BDNF, TSR2, PSME2, OTUB1, ARMC8, BMP2K, FCER2, WDR62, GMPPB, UBL4A, LPXN, MOCOS, CTDP1, KMO, RBP2, NMT1, BCL10, COG1, IDE, JMJD7, UBE4B, ADCY4, POLR2I, MAPK3, KPTN, PRUNE1, SIRT1, CYREN, TRMT11, APC, PGM1, STK10, ACOT2, TNPO2, EMX1, ADNP, TRABD, RAB34, POLR1G, DUS3L, LASP1, AEBP2, STIL, SUPT5H, INTS7, ACTA1, QSER1, KIF2C, HMMR, SPECC1L, PSME3, DCPS, FMR1, MED30, TTK, YAF2, LSM12, MYO1C, DDX31, RGS11, U2SURP, ABCF2, ALDOA, PUSL1, ANAPC16, ATF6B, SPRY3, DTL, VPS26C, RBM17, RBM38, SAFB2, HACL1, FXYD5, GALK2, DFFA, LEMD2, SNRPD2, NEDD9, EIF2A, FCF1, KIF5B, MLLT1, SNX4, SPIN1, U2AF2, PPP1R12A, SYF2, DPH1, EIF3L, PKP2, PIR, SBDS, PAFAH1B1, NDOR1, KTI12, IWS1, GMFB, ENSA, DUS4L, PSMD6, PTBP2, DPH2, SMU1, TRPT1, VAMP5, RO60, PIAS1, CSPP1, RLIM, SF3B4, MAP1S, SYNJ2, PQBP1, NAA38, BLM, MPRIP, PTBP1, PALM, TOMM34, UBA6, TMCC3, THOC7, RCOR2, WDR20, PAG1, CCM2, SNX17, SC5D, DCAF8, EIF3M, SOCS6, CDC73, WNK1, POC1B, TAF9B, LSM5, GTSE1, ZMYM3, AICDA, ARPC3, UNG, SF3B1, POLK, TRA2A, SUPT4H1, POLR2D, DDX54, HINT3, MALT1, POLR1C, RLF, QDPR, APBA3, FEM1C, RFESD, LMBR1, NUP50, STAT3, TPM4, LBH, RAB9A, PSTK, AGO1, PSMF1, MGLL, DLG3, TANC1, NTAN1, PRKX, HDDC3

Column: supp_ddu611_ddu611supp_table4.xlsx-Table_S4-Unnamed_14; supp_ddu611_ddu611supp_tables4.xlsx-Table_S4-Unnamed_14; supp_ddu611_ddu611supp_table_4.xlsx-Table_S4-Unnamed_14
Caption: Supplementary Data
Genes (32): DUS4L, DOHH, RBM34, RWDD1, ACAP1, GCN1, RPP30, EPS15, DDX10, EEF2, RASA3, EHMT1, RFX5, POLR1F, ELOA, PHF23, DDX31, PPIA, RPRD2, SESN2, PUM2, PDRG1, DAD1, RNF5, HNRNPF, DENND11, SAE1, ING1, CLP1, PIR, FOXP4, THOC7

Column: supp_ddu611_ddu611supp_tables6.xlsx-Table_S6-Unnamed_11; supp_ddu611_ddu611supp_table_6.xlsx-Table_S6-Unnamed_11; supp_ddu611_ddu611supp_table6.xlsx-Table_S6-Unnamed_11
Caption: Supplementary Data
Genes (1111): BIN1, RMI2, EMC6, FARP2, PCNP, ARPC3, NCBP2, PQBP1, RPL9, EGLN1, GFER, EXOSC9, DEK, ABI1, EFHD1, FTSJ3, PREP, MBNL1, SF3B1, KPNA4, RARS1, SLC71A1, UNC50, VDAC1, H2BC14, FKBP15, MAPK1, AGO3, SND1, APRT, TOLLIP, BICC1, MCM6, XPOT, CNN3, GET4, PITPNB, RHOJ, IP6K1, MIEN1, CXorf38, ARAP3, ATP6V1G1, RAB6A, YARS1, MIF, PSMD5, DNTTIP1, AAAS, WDR62, HINT1, JPT1, ARFGAP2, FRMD8, PLK1, SYNGR1, VPS13C, CARHSP1, THTPA, RIOX1, ALDOC, SART3, ABHD16A, KLHL8, SLC36A4, UBE2V1, SF3B4, LSM3, NOP10, BUD13, IGBP1, PTH2R, RFC4, SMARCC1, H2BC12, RPS11, PHB2, IST1, VPS26C, ARPC2, BCO1, RPP30, PPP1R12C, CFL1, NDUFB1, FKBP3, RNH1, RPS2, FOXK1, CRIP1, IRF2BP2, DSTN, KYAT3, RPL13A, SLC1A5, SHC1, MALT1, LNPEP, PPP1CA, RPS15, KIF5B, NAA15, QTRT1, RPL37, CNEP1R1, GOPC, SPRED1, NCDN, SORBS3, KRT6A, MIDEAS, NUP153, MOCOS, ZNF668, CDKN1A, CAPN1, RABAC1, USP19, ZNF618, KHSRP, SKIC3, EMG1, CRTC2, NUDCD1, RPS12, NAE1, RPS10, ANXA4, SPART, TIMM8B, ARL2, CFL2, PFDN4, TRA2B, CAPZB, KATNAL1, EDC4, TMEM214, KIN, CTDP1, LDLRAP1, SLC35B3, UNC119B, CYB5B, VMA12, MED30, DAP, GOLGA3, COG1, ELOA, CHMP2B, SCOC, EI24, SNAPIN, SF3A3, SLC1A4, AIMP1, WARS1, PLPP3, LUC7L, RBPMS, SEC23B, WASHC3, PFKL, MPHOSPH8, ACBD3, CREB3L1, SPCS3, COLEC12, WDR13, H1-2, PEX19, ENAH, DRG1, MEA1, GTF2F1, TNS3, DNAJA2, C1orf50, NIPA1, TBC1D10A, E4F1, SNTB1, ALKBH7, LMNA, COPS3, MAVS, IDH1, EXOC6B, GSK3A, NAP1L4, PRPS1L1, DDX50, NNMT, INTS10, CASP4, MAGOH, NCOA3, MAP7D3, EEF2, RABEP2, NXT1, FH, NUB1, ALDH9A1, MSN, H2BC26, LARP1, CALD1, IRF2BP1, STT3A, STX10, CTIF, TMEM258, ACTG2, GON7, ANKRD40, SPIRE1, CASP7, EXOSC4, SNRPD2, CHMP4B, RPL7, VMP1, FAM76B, PAFAH1B2, COX6B1, PSMD3, PITPNA, FARSA, ALDH1A3, ANP32E, WDFY2, SLC25A13, RNASEH2C, LIMA1, PTMA, ZNF143, C11orf68, VKORC1L1, SMAD2, LARP4B, EEF1AKMT2, NHERF1, DRAP1, SSR3, RPS3A, SFXN3, HDLBP, ENY2, MAPK3, THOC7, EFHD2, ARL8B, CSTB, ILK, DDA1, PPP1R12A, ABCF3, ALYREF, SLC38A2, EIF5A, GNAS, KLHDC4, RPS6, GNG10, CIAO1, FAM120C, CTNNBL1, SRP68, PSMC3, THOC5, ARHGAP31, MCM5, KCNT2, ATG5, ATP4A, CDKN2AIP, DHRS1, C1orf198, NMD3, AAR2, RIPOR2, OARD1, TPM2, SPTAN1, H1-10, POLDIP3, SNRPC, PRDX6, BRK1, LMF1, AP2A2, BABAM2, EML3, PPP1CC, KARS1, STAMBPL1, COMMD10, THUMPD1, METTL2A, OTUD7B, SYNJ1, RBX1, TGM2, MAP4, TMEM127, RPS27, COPG1, HECA, HDDC3, GOLM2, ARL6IP5, IFI35, TAGLN, SPAG9, CAP1, SCFD1, PELP1, MZT2B, CEP43, NRDE2, TIA1, ANKS1A, SEC31A, LMO7, SMG8, PGM2, SUPT16H, SRA1, MOB4, GSDME, COX6C, TCEA1, NARS1, CLCN2, TRIAP1, MTHFD1, GNL2, NDUFA5, ACTG1, TSNAX, KPNA2, ROCK1, LRIF1, ARMCX3, SNW1, RSU1, SAFB, BCAS2, LENG8, CAPZA2, DPP3, QDPR, PLEC, DCTN3, RLIM, LIN7C, CALHM2, UBE2F, PSMC2, VAMP5, UBL5, PTMS, FADS1, RRP36, SEC11A, PCNT, POLR1G, TRIM32, CMIP, LMNB1, UBA7, RWDD4, UBA6, WDR37, H1-5, H1-4, MEN1, TOMM70, GABARAP, PPP3CA, PMM2, TTC7B, PHLPP1, TARS3, DCTN5, LMBR1, NPLOC4, CTDSP1, KIF2C, PRKDC, VARS1, BPNT1, EIF2A, PPP2R5E, CISD2, DOHH, EXOSC8, ATG4B, PAF1, MTPN, FTH1, PDLIM2, EXOG, PPIA, DLG3, DCTD, CUTA, TMEM120A, RWDD1, RBM33, MED9, RABEP1, AK5, EPB41L3, HACL1, PRP4K, EEF2K, PICALM, CLTC, USP7, RBM7, GTF3C5, UBE4B, CNRIP1, POLR1D, GTF2A1, MED31, DNAJC11, RAB3D, ACO1, PRPH, DYNLRB2, H2BC17, TPR, UBE2V2, MNT, AP3D1, SUGT1, WFS1, CHORDC1, SEC23A, TMSB10, OGA, TXNL1, DNAJA1, CASP1, TRMT9B, SNX5, RPL21, ME1, NHP2, SERPINB1, NDUFA12, GNG2, TMBIM6, SPCS2, NANS, RPUSD3, PUM1, CRNKL1, KIAA1210, TMEM222, SOAT1, ASPSCR1, NUBP2, MCM2, FABP5, EXOC5, NOP16, SNX6, EIF4EBP1, PRTFDC1, TBL3, RPP38, COIL, SLC2A1, DPM1, RASA1, TAF8, IDE, SEC61B, PPP2R5C, CIAO2B, GRIPAP1, DCTPP1, SFXN1, CAD, SEC22B, MED20, PPP1R14B, RMND5A, SF1, SLAIN2, CCT6A, MRPL15, OTUD4, TCP1, PAFAH1B3, LUC7L3, PDCD5, PSMD11, GCN1, RPUSD2, DIDO1, FXR1, NUDT4, CHURC1, ATG13, EPB41L1, TMEM243, XPO6, TTPAL, GPX8, PIGS, EIF2B2, HMGB1, ARMC1, GGA1, MYO19, FUBP3, PLPBP, PYGB, CRYZ, FAM50A, PYCR3, NCOA7, EIF4A3, PGK1, SCHIP1, SLC26A6, SNRNP40, UBE2K, SLC25A11, GLRX3, MPRIP, EIF3I, TMEM256, PTPN12, SRRM2, MAGOHB, SEPTIN7, SAE1, WDR82, EXOC4, CAP2, SFT2D2, REXO2, SEPTIN8, TMEM47, S100A11, MKLN1, H1-0, LSM7, MTHFS, ARPC5, COG5, LYSMD2, ASCC2, TAPT1, OGT, TPD52L2, STX7, SLC35B1, GLMN, MAPRE3, PPP1R11, DCPS, UCHL1, G3BP2, EIF2B4, H2BC5, ALKBH5, PSMG1, UBAP2L, NECAP2, IQGAP1, HIGD1A, VIM, RBBP4, FARSB, HTATSF1, STX12, IPO4, HS1BP3, ADK, SRM, LDAF1, RER1, TTK, DCTN2, AMPH, ATOX1, BECN1, OTOF, CUX2, NAP1L1, HOOK3, NUDT3, SNRPG, AMPD2, RPL18A, ELOVL1, TBCE, RPL11, FKBP1A, ARID1A, MGMT, UBL3, NUP160, CCDC9, UBXN2B, EMC3, SMN1, PMVK, RPS19, DENR, ARLN, CNBP, CAPN7, SURF4, RNF5, DARS1, PLIN3, DAD1, PSMD6, RBIS, RAB32, RABIF, PPWD1, RALY, POLR2I, ABCF2, STMN1, PALM, PDCD11, RPE, GRAMD2B, PCYT1A, PTBP1, DAB2, CTCF, CHTOP, UBE2E1, MATR3, RASA2, PPP6C, SLC12A9, BAG6, HACD2, RPAP3, YWHAZ, TJAP1, THOP1, TMEM43, BLOC1S2, BZW1, ZDHHC13, ARNT, ANLN, CAMK1, LTA4H, RPS21, ATAD3A, STRN3, UTP6, SH3D19, CHAMP1, MARCHF5, ZFAND5, EIF4G2, TRIP12, COPRS, SNRPA1, PYGL, FAM120A, UBR7, CROT, THRAP3, VAPB, HNRNPL, VPS18, EXOSC3, EIF5A2, ADPRS, WDR5, LMCD1, GPAA1, DDX3X, ELAVL1, G3BP1, LSS, CAVIN1, IFIT2, SPAG7, SLTM, HMGB2, PCF11, UBR2, FCF1, BTF3, SMARCD3, EIF3E, FILIP1L, PEX10, MAP1LC3B2, NUBP1, LPXN, SH3GLB1, TOM1, YWHAQ, PNO1, DNAJB4, GTF2E1, DDTL, KLHL7, ANKRD50, FAM177A1, BCL2L12, HNRNPC, COTL1, SEC61G, RRS1, POLR2E, SP100, SRRM1, DNPH1, HIF1AN, TMEM101, MARCHF6, NOP53, CMAS, DCTN4, MPDZ, SLC25A12, UBE2Q1, PLIN2, SARNP, DIAPH1, RUVBL1, GOLGB1, ENO1, SSRP1, EEF1E1, ACTC1, RUVBL2, CNDP2, LZTR1, KCTD10, EIF3B, MAP1A, CHPT1, DNPEP, HNRNPA1, STX17, ARFIP1, U2SURP, H2AZ2, FDPS, MAP2K7, API5, NOAZFP, INF2, MYO1C, RPS18, TBCC, LEMD2, NAA38, FLII, RPL30, REXO4, ARHGAP44, SNX12, MYL6, NUDT10, PPP1R21, QNG1, TECR, RSL1D1, PIGF, SYNGR2, DCUN1D1, FHL3, RCE1, RRP1B, GABARAPL1, CARM1, UNC13C, RASA3, RRAS, WDR1, COPA, YWHAB, APPL1, ASH2L, VBP1, EIF3M, DIMT1, L3HYPDH, MON2, RPS24, DDX24, CETN2, BYSL, BAK1, LSM5, HNRNPA2B1, TELO2, PLEKHO2, GNG12, PA2G4, EIF1AY, STUB1, KRT34, RANBP10, EIF3J, ANXA6, ECPAS, CTNNB1, CCT4, MYO5A, ALDH3A2, CAMK2D, STK35, SMAD3, RBMS2, NPM3, SYNJ2, HINT3, U2AF2, CLNS1A, TMEM50A, RPL35, APPL2, RPL7A, TRIM28, SCD5, PKN1, GABPB1, NAGK, HSPA12A, CLPTM1, SPTBN1, CCDC12, LSM12, RFC5, HNRNPU, RAMAC, CDC73, FYCO1, ACTA2, KPNA6, MLLT1, BAD, ARHGAP24, TMA16, CLIC1, SNX3, PUS7, RTN4, YTHDF3, OSTF1, SSH1, DRG2, PARP1, SMTN, RPS20, BOLA2, CTBP2, INIP, PEX14, EIF3K, OSTC, UGP2, CCDC124, DHPS, DNAJB12, SRP54, DNAJB2, LBH, LGALS1, NUP214, YIPF6, AMFR, NOB1, HMBS, TOMM7, NOP14, RACK1, PKIG, MOSPD2, AHNAK, RPS16, EPS15, HCFC1, SHFL, MME, SSBP3, DNAJB1, POLR1F, XTBD1, G6PD, XPNPEP1, OSBPL3, TRPC4AP, NPM1, ZNF185, PGM1, DNAJB6, INTS3, SELENBP1, CARS1, AARS1, TKT, H2BC3, LRRFIP1, ATP5ME, UBE2G2, APMAP, CUL3, RAI14, GAPDH, COA6, YTHDF2, CHRAC1, ARFGAP3, ABHD5, ECHDC1, GNPTAB, SF3B6, UACA, NAPA, MYO9B, PSMA3, CCT2, TYMS, PALLD, KGD4, CCDC50, GPN1, RAB34, IGF2BP2, MCM3, RPRD2, TUT1, SUPT3H, RPA3, YTHDF1, CHCHD5, IPO7, CDC50A, SERBP1, NAALADL2, F8A1, RBM34, RPL26, MAP1B, EIF4H, HNRNPH1, PPP4C, CYB561D2, PHF6, RIOK2, ACAT2, HSD3B2, RUSF1, SAFB2, GMFB, HNRNPF, TMEM263, HNRNPK, COA3, POM121C, OTUB1, CABLES2, ADRM1, MARCKSL1, EIF2D, LAMTOR4, HSPE1, UROD, PMM1, MPDU1, FBXO22, USP5, MVP, ACTB, SYNPO, RBMX2, SNX4, DUS3L, PBLD, NDUFA13, GTF2I, PES1, DIAPH2, CAMK2G, ADNP, ARID1B, LRRC59, COG3, DPY30, NCAPH, MAD1L1, SCAMP1, YIPF3, PSME3IP1, NDUFS5, NDRG3, CMTM6, GNG5, LEMD3, CBX6, VASP, ABHD14B, SNRPB, PPCS, PRKCA, MAP2K3, MICOS10, EML4, EMD, CBX3, HMGA1, PPP2R1A, UBA1, PRPF18, RAB21, PSMC5, UBE2I, XRCC6, DHCR7, MAGED2, USP15, SYMPK, METTL26, ACIN1, MED4, SNAP23, PSMD4, AK2, GSTP1, LIMS2, NUP155, UTRN, PRMT3, POLR1C, PPA1, TIMM8A, ADISSP, SEPTIN9, PRMT5, SELENOK, H2BC18, NDUFB9, RPL27, RPL31, FEN1, CDK6, ROMO1, BAG2, CNN2, ZNHIT1, CDC42EP2, LUZP1, VPS52, AAK1, AGFG1, FIP1L1, PABPN1, RNASEH2B, TGFB1I1, VAMP3, CAPN2, GEMIN7, SNIP1, PRKAR1A, RBM42, TFB1M, FADS2, POMK, POLR2C, RMND5B, PARVA, MCM4, SUPT4H1, ERGIC3, RIMOC1, PTEN, EZR, DCP1B, RRBP1, MAPRE1, DNAL1, SEPTIN10, RPS3, PREPL, DFFA, ATG9A, MYL12B, CRK, DDX54, EIF4A2, TPM4, STXBP6, PLEKHM2, PPP1CB, RBM22, TMEM245, CAV1
